Paper: PMC8558440 (part 1 of 3)
Source: Rummagene, which extracts columns of genes from supplementary tables. Genes are given as human symbols even where the study used another organism, and not in the table's order.

Column: Table_7.XLSX-A3SS-Unnamed_1; Table_7.XLSX-A3SS-Unnamed_2
Caption: decay, RNA m6A methylation can also modulate AS of RNAs co-transcriptionally (Zhou et al., 201**9**)  Click here for additional data file
Genes (10): ZEB1 HELZ EML3 MTFP1 TAF1D PMF1-BGLAP PUM1 TRPT1 BRD9 PHPT1

Column: Table_7.XLSX-A5SS-GeneID; Table_7.XLSX-A5SS-geneSymbol
Caption: decay, RNA m6A methylation can also modulate AS of RNAs co-transcriptionally (Zhou et al., 201**9**)  Click here for additional data file
Genes (13): TMEM177 PUM1 PEX5 IL17RC LMX1B CLMN ENSA MAPKAPK5 RSRC1 NCOR2 WDR26 SLC25A37 TMEM94

Column: Table_7.XLSX-MXE-GeneID; Table_7.XLSX-MXE-geneSymbol
Caption: decay, RNA m6A methylation can also modulate AS of RNAs co-transcriptionally (Zhou et al., 201**9**)  Click here for additional data file
Genes (19): RCAN3 RNF168 CAPRIN2 RFC2 TMX3 TM7SF2 CHID1 NBPF9 BID CUL5 PRKAG2 METTL3 PEX1 KLHDC4 MAPKAPK5 HAUS2 TRABD2A RAD17 PDE9A

Column: Table_7.XLSX-RI-GeneID; Table_7.XLSX-RI-geneSymbol
Caption: decay, RNA m6A methylation can also modulate AS of RNAs co-transcriptionally (Zhou et al., 201**9**)  Click here for additional data file
Genes (24): OCEL1 TSLIG2 MRPL52 SLC7A6 GGA2 EWSR1 TNFRSF10B RAB24 GALT ENDOV ATG4D WDR55 QKI SLC25A37 FBXL6 CLMN CNBP RPL10A SCYL1 PFDN5 STUB1 RRAS PHIP ARFGEF1

Column: Table_7.XLSX-SE-GeneID; Table_7.XLSX-SE-geneSymbol
Caption: decay, RNA m6A methylation can also modulate AS of RNAs co-transcriptionally (Zhou et al., 201**9**)  Click here for additional data file
Genes (53): TRIM55 RBCK1 OPA1 MAN2A2 HMGN1 CARD8 ERBIN MTMR10 DCAF8 MRPL48 AKAP7 COA8 RNF135 DOCK11 CHTF18 WDR41 SIX5 COA1 TASOR2 PDPR SDCBP NUCB2 UBE2J2 KIFC3 NBPF9 UBE3A ZNF800 RAB22A NSD2 USP54 DDR2 CCNL1 SLC30A5 DNAJC25 MCTP1 NUMB TSEN15 EHBP1 CIZ1 DNM1L KIF3A SRRM3 NF1 RPS6KB1 ECHDC2 LMO7 CXorf38 FNTA USP4 PALM ZFX RIN3 GPR107

Column: Table_5.XLSX-total_OE_up-Unnamed_3
Caption: cells (Supplementary Figures 3A,B), followed by differential methylation and expression analyses (Supplementary Tables 6, **7**)  Click here for additional data file
Genes (133): THSD1 ZNF469 HES4 RAB27B DCAF10 GINS3 HDAC6 EEFSEC JAG1 KLF11 TENM3 SUV39H1 CTDP1 SYN2 HKDC1 MICALL1 RASGRP3 TPPP DESI2 LPAR3 SOX8 USP10 TRPC1 TET3 H3C15 PFKFB3 SLC45A1 NALF2 ERCC6 FCGR2A ZNF350 GNAL C12orf56 GRIN3B MT-ATP6 HPCAL4 HMOX1 BMP6 C22orf23 ARHGAP5 HOXB5 WDR81 SERPINB6 UST STEAP3 FBXL5 MT-ND1 SP6 VLDLR PRKX KIF1A MARK3 CARMIL2 MAST1 SERPINB9 ARHGEF4 LRRC41 POLR3H PLIN2 OSMR SLC9A7 PHLPP1 NEO1 DOCK11 ALKBH5 CHCHD1 SLC4A7 ADD2 CD47 BICDL1 WLS MTCL1 PACS2 RNF144A H3C10 SAP30BP CORO2B RPL26 AKT3 TBC1D9 ISCA1 ARFGEF3 FTSJ1 ANKRD13B TXNRD3 PRRG4 HOXB2 TXNIP ADTRP WDR45 HOXB9 NUMBL TTI1 PPP1R26 AK5 SLC25A28 ERICH1 MT-ATP8 IL13RA1 CHMP1B TSC22D1 HOXB8 RAVER2 MT-CO3 PLPP3 THSD4 CADM2 TSPAN1 KLHL21 IGFBP2 MT-CYB B4GALT6 DUSP2 H4C13 MT-ND3 KATNBL1 GAS1 ZNF528 ZXDC ANGPTL4 EHBP1 EPHA4 RAB3D PTPRG PORCN ADI1 ROBO4 STC1 ZNF530 NDRG4 PM20D2 KCNC3 TTC28

Column: Table_5.XLSX-total_OE_up-Unnamed_6
Caption: cells (Supplementary Figures 3A,B), followed by differential methylation and expression analyses (Supplementary Tables 6, **7**)  Click here for additional data file
Genes (129): ZNF530 DCAF10 DESI2 GNAL IL13RA1 LRRC41 ZNF469 ADI1 PORCN DUSP2 PFKFB3 BMP6 PM20D2 MTCL1 SLC25A28 SAP30BP SLC45A1 TTI1 OSMR CTDP1 DOCK11 TPPP HES4 CD47 RNF144A KLHL21 ARHGAP5 BICDL1 B4GALT6 CHMP1B TTC28 CADM2 WDR81 TXNRD3 ZNF528 PRKX ZXDC C12orf56 KIF1A PLPP3 H3C10 FTSJ1 SERPINB9 THSD4 SOX8 H2BC7 JAG1 SERPINB6 RASGRP3 CORO2B RAB3D SLC9A7 FBXL5 RPL26 NUMBL MICALL1 VLDLR KCNC3 RAVER2 ALKBH5 SYN2 ADD2 NDRG4 KATNBL1 HOXB2 WDR45 HOXB9 EEFSEC HOXB8 TENM3 CARMIL2 ZNF350 USP10 C22orf23 TSC22D1 SUV39H1 SLC4A7 KLF11 HDAC6 NEO1 NALF2 AKT3 GAS1 TBC1D9 HKDC1 HPCAL4 MARK3 POLR3H FCGR2A STC1 CHCHD1 THSD1 H2BC6 ANGPTL4 EPHA4 PHLPP1 PLIN2 HMOX1 TXNIP ANKRD13B AK5 ISCA1 MAST1 SP6 TRPC1 PRRG4 ARHGEF4 PACS2 H4C13 GINS3 PTPRG TSPAN1 ROBO4 TET3 UST H3C15 WLS STEAP3 RAB27B EHBP1 ERCC6 HOXB5 LPAR3 ERICH1 ADTRP PPP1R26 ARFGEF3 IGFBP2 GRIN3B

Column: Table_5.XLSX-total_OE_down-Unnamed_3
Caption: cells (Supplementary Figures 3A,B), followed by differential methylation and expression analyses (Supplementary Tables 6, **7**)  Click here for additional data file
Genes (225): SPATC1L POFUT2 IL1R1 NCEH1 AGFG2 TPR APOBEC3G ANLN SIK1 RHBDF1 TGFB2 PNMA2 MCM7 CD274 AJUBA ADORA2A ARRDC3 ITGA10 GNB2 KRT86 GNA12 SLC1A5 TCF12 AMOTL2 SLC16A14 DRC11 CHAC1 ELFN1 NOG ATP1B1 ZNF117 SEMA7A PDE8A LAMB3 KIAA0513 DDIT4 IRF1 BTAF1 PTMA CXCL2 PTPN14 PMEPA1 PML ZP3 LAPTM5 TFRC MATCAP2 SYTL4 MAD1L1 CXCL8 CXXC5 TRAF1 PEG10 WASL SLC4A2 DLG1 MAP7 BAIAP2L1 KIF20B CREB3L2 SAMHD1 CITED2 FBXO2 IGF2 SMARCD3 RAB17 DPYSL2 AMPD2 F2R ETV5 PTTG1IP PLEKHA2 ATP23 VSIR UNC5B LRRC20 EPS8 CCND1 NOX3 TNPO3 MOV10 CHLSN STX1A MX2 SDC1 VOPP1 CCHCR1 RGMB CAVIN2 EBNA1BP2 EPHB4 SMTN NUPR1 KIAA0586 RNF19A HMGA2 MAP2 CCNJL FHOD1 MAN2A2 FANCI ARL4C KMT2C TM4SF18 IQGAP2 CLIP4 RHOBTB3 CDK6 DDAH2 MAP3K5 NDRG1 KMT2E POM121 AREG SPATA13 IQGAP1 ARRB1 SHROOM3 PKP2 WDTC1 EZH2 CCN2 CHST14 MARCKS UBTD1 ZYX SHOX2 MMP14 ATP8B1 TEDC2 CDR2 POP7 NFKB2 CAVIN1 G0S2 CREB3L1 JDP2 CYP1A1 ANO1 PPP1R9A IRF2BPL ANXA6 UACA DNMBP ZEB1 SLC5A3 INHBE PRND CAB39 KIF11 CAP2 RBM47 PARP14 HIP1 COL1A2 RGS3 PTPRJ SREK1 SND1 PET117 MAML2 PPP3CA DNAJC2 COL10A1 ARHGAP18 ROR1 DDAH1 CLDN4 PLS1 IGF2BP3 PLAC8 SKIC3 RBM24 NFE2L3 ADAMTS4 PALS1 TRIM24 RUNX2 VEPH1 LRWD1 CLTB OSBPL3 TNFRSF1B KRIT1 MTPN FAM133B MRPS6 CAV1 LCOR INPP4B HSPB1 PDE4D HSPG2 PLEKHA5 SLC7A11 CLDN11 RHBDD2 AKAP9 KRT81 NUCB2 POLR1F SHC1 CD82 ZFAND2A RUNX1 ICAM5 AIP IVNS1ABP DUSP9 CAV2 EHF AXL ARID3B ECE1 MYOF NES DMXL2 HIVEP2 TRIM56 LMNA IGFBP4 TGFBI IKZF2 PGAM1 VGLL4

Column: Table_5.XLSX-total_OE_down-Unnamed_6
Caption: cells (Supplementary Figures 3A,B), followed by differential methylation and expression analyses (Supplementary Tables 6, **7**)  Click here for additional data file
Genes (224): RHBDD2 ROR1 ITGA10 PLS1 PARP14 GNB2 F2R KRT81 PKP2 SPATC1L IQGAP2 MTPN MX2 PML SMTN TRIM56 TCF12 VEPH1 TGFB2 CYP1A1 AGFG2 AXL RBM24 POM121 EHF EPS8 PLEKHA5 IRF2BPL MOV10 COL10A1 MAML2 ARL4C JDP2 POLR1F DRC11 SLC7A11 BTAF1 ANXA6 SLC5A3 SHOX2 ATP8B1 ZP3 SDC1 DDIT4 PALS1 INHBE EPHB4 MCM7 PTPN14 NFKB2 SAMHD1 HSPB1 PDE4D ICAM5 PLEKHA2 KIAA0586 HSPG2 CLTB FANCI IVNS1ABP CLDN4 VGLL4 CXCL8 MMP14 EZH2 MRPS6 AMOTL2 TNPO3 STX1A CHLSN ETV5 RUNX1 DDAH2 DMXL2 DLG1 SMARCD3 IGF2BP3 WDTC1 AREG POP7 VSIR PTTG1IP RBM47 HIP1 CHST14 CAB39 MARCKS CAV2 IL1R1 LCOR PTMA PPP1R9A KRT86 NUCB2 CREB3L1 G0S2 UACA CREB3L2 NOX3 RHOBTB3 PLAC8 CXXC5 SLC16A14 PRND KIF20B MATCAP2 DPYSL2 LRWD1 ZEB1 AMPD2 KIF11 MAP7 TFRC TPR KMT2E SPATA13 TNFRSF1B KRIT1 RNF19A IQGAP1 SIK1 RGS3 IRF1 GNA12 RAB17 ATP23 NUPR1 SREK1 CCN2 SYTL4 NES CLIP4 CHAC1 MAN2A2 PDE8A CAVIN1 ZYX SKIC3 UNC5B CCNJL CAP2 ATP1B1 EBNA1BP2 CCND1 INPP4B CDK6 LAPTM5 ADORA2A UBTD1 ANO1 WASL DUSP9 CITED2 TGFBI ADAMTS4 ECE1 FHOD1 NCEH1 NDRG1 PPP3CA FBXO2 CD274 MYOF DDAH1 PGAM1 IKZF2 RGMB LMNA CCHCR1 PET117 AIP LRRC20 SLC1A5 SLC4A2 CAV1 CAVIN2 CXCL2 RUNX2 ANLN CLDN11 HIVEP2 POFUT2 ELFN1 ZFAND2A PEG10 DNMBP VOPP1 HMGA2 MAP3K5 SHC1 APOBEC3G TEDC2 NOG BAIAP2L1 PMEPA1 TRIM24 ARHGAP18 NFE2L3 MAP2 LAMB3 OSBPL3 SND1 ARID3B AJUBA IGF2 SHROOM3 MAD1L1 KMT2C PTPRJ DNAJC2 COL1A2 ARRB1 AKAP9 TRAF1 SEMA7A IGFBP4 FAM133B CDR2 TM4SF18 CD82 PNMA2 ARRDC3 KIAA0513 RHBDF1

Column: Table_4.XLSX-total_OE_hyper-Unnamed_3
Caption: OE MIA PaCa-2 cells (Supplementary Figures 3A,B), followed by differential methylation and expression analyses (**Supplementary Tables 6**)  Click here for additional data file
Genes (329): CSNK1G2 PPP1R37 IER5L VAMP2 ARHGEF2 SPATC1L NFIX SNTB2 DNAJB6 ULK2 RBBP7 TNFRSF1B RUVBL2 NR1D1 HSP90B1 LTBP3 HBP1 DNAJC13 COG1 MCM10 IDI1 SCD STK24 NBPF1 SIAH2 KNDC1 SMG1 CDV3 EPHB4 SAMD11 NPAS1 RNF220 HIP1 FHL3 TIMP2 DUSP8 PTGES MANEAL GNL1 LRP8 CTSD ARGLU1 CLDN4 PACSIN3 MVP RAC1 OCRL ADA SHLD2 PPP6R1 TNFSF9 AMPD2 SPG21 POLRMT TP53I11 SLC9A7 STXBP1 ZDHHC3 BRD4 ERO1A BEGAIN GIGYF2 ZNF296 NUP210 ASPNAT TPM4 TSR1 PPP3R1 ME2 NOMO2 DMAC2 E2F6 BMP2K MBP LAMP1 ZFPM1 CMC1 CASP9 VAT1 GRK2 RNF126 HERPUD1 MUC1 OLFM2 FAM120A H2BC18 PTMA CDK11B CACNB3 CACNG7 HSBP1L1 SOX8 ZMIZ2 SGPL1 ATF3 CEBPG CMTR1 C18orf21 HBEGF MYO1B SMS ZBTB7B PLCG1 GSN NFATC1 TBC1D10A DMTN AUH PNRC1 RGS3 GAA ZZEF1 TPP1 PDXDC1 EIF4EBP1 PPFIA3 SEPTIN6 EIF1AD FBXO2 PLEKHG5 ATG2A ITGA6 CREBBP DTNB CUX1 WIPF3 DPM3 FBXO21 MDC1 PLEKHJ1 SLC35E4 PBXIP1 TMEM238 KMT2B GRAMD1A GPX4 NFKBIE ALDH3A2 FADD PPP2CA UBE2B MTA2 MAN2A1 CCDC6 ATOSB DCK DLG1 EIF2AK3 TPM1 FBXL3 PDIA3 CCDC59 PHLDA2 ZBED6 HMGXB3 EIF4G3 REST PYCR2 SLC25A6 HOMER2 DNER UNC45A SF3A1 AHCYL1 COPB1 NOP53 GIT1 KRT19 SPRY4 EEF1A2 WASHC2C SIK1 PAK4 GNAS PPME1 WIPI2 DPH1 SLC4A2 ATF7IP DNAJB11 PCGF3 TPR ERBB2 AMDHD2 HDAC5 MCMBP ATP8B2 QSOX2 THRA UBE2G1 MED26 GRAMD1B CCDC121 NPIPB5 DBP C8orf58 PIM1 TLE1 TTC19 ZCCHC7 PAWR MAP4K4 NAB1 REXO2 CERS6 ZDHHC18 ALKBH5 USP19 FAM177A1 SELENOH UPP1 SLC2A1 ABI2 CDT1 PRKDC EIF3C POLR2J NSMF RILP BBC3 ESYT2 DYNC1LI2 UBE2L6 ZFAND5 KIFC3 KCTD2 IRF3 GMEB2 ZNF12 CASKIN2 ATP13A3 LMTK2 BAG6 GSK3A PTPRJ DNAJC4 DLGAP4 CCNL1 ALAS1 RNF19B SDC4 USP7 PINK1 AREG NFE2L1 IL27RA MPZL1 NPEPPS PTPN18 HABP4 ADGRE5 CREB3L3 HK2 REEP5 IDH3G SRRT RRP1 LDLR PPP1R15A SIK3 ZYX MAP3K1 SBF1 JPT1 HDGF HYOU1 ITGB4 CALD1 ZNF598 RTN4RL2 DPP9 FSCN1 DCTN1 MAX GOLGA2 CDC25B BCL3 MAP4K5 TEF UPF3A SH3BP5 RHBDD2 PIP4K2C TMEM214 COPRS SRP72 UBE2E2 SNTA1 DCAF1 ACSL3 WASF2 MXRA7 TCF7L1 GNB1 OXSR1 TM9SF3 ZNF580 PLK3 PER1 PAF1 RBM25 TRIOBP KANSL1 SCAMP2 CCN1 GADD45A BRPF3 CD164 FN3K UBE2D1 HLA-B GDF15 PCDHGC3 MED25 SLBP PIKFYVE CHORDC1 MIEN1 KLF2 TAF10 CNOT8 NELFB AGRN COX11 CLASRP SERPINH1 SH3BP1 ARHGEF3 UBE2S

Column: Table_4.XLSX-total_OE_hyper-Unnamed_5
Caption: OE MIA PaCa-2 cells (Supplementary Figures 3A,B), followed by differential methylation and expression analyses (**Supplementary Tables 6**)  Click here for additional data file
Genes (329): PIP4K2C ARHGEF2 TRIOBP ZMIZ2 PNRC1 NELFB BCL3 TIMP2 CCDC6 NAB1 BRD4 MED26 FBXO2 SLBP EIF4EBP1 MAP4K4 CCDC59 KANSL1 DBP GNAS REEP5 WIPF3 SOX8 ULK2 HMGXB3 ESYT2 NFATC1 CCNL1 ZFPM1 DCTN1 SBF1 NFE2L1 ZNF580 ME2 CUX1 CASP9 CD164 ZBED6 ATOSB PRKDC SELENOH LRP8 ITGB4 DNAJC4 SPRY4 TMEM214 PAK4 SNTB2 GPX4 IRF3 HBP1 PPP3R1 DPP9 RGS3 PPP6R1 GAA MYO1B PPFIA3 RBBP7 DPM3 C18orf21 MCM10 MBP POLRMT EIF3C CERS6 PAF1 RILP KLF2 PDIA3 SHLD2 GRK2 NFKBIE UBE2D1 PLEKHG5 NPIPB5 UBE2S UBE2B ATP8B2 UBE2G1 EEF1A2 TTC19 SGPL1 OCRL UNC45A AMDHD2 DLG1 CASKIN2 DMAC2 BAG6 SAMD11 GOLGA2 GSK3A CCDC121 MCMBP SIAH2 FADD ZNF598 PLCG1 LAMP1 HBEGF PCDHGC3 IL27RA OLFM2 HDGF CALD1 CHORDC1 PHLDA2 DNAJC13 MXRA7 ZNF296 LDLR UPF3A SH3BP1 MAX KRT19 KNDC1 SRP72 IDI1 UBE2L6 FN3K SLC35E4 CDV3 AMPD2 HOMER2 EIF4G3 TPM4 GIGYF2 TM9SF3 RBM25 PIM1 GDF15 SMS IDH3G AGRN SRRT TBC1D10A ADA DNER ERO1A CACNB3 TNFSF9 CACNG7 HSP90B1 DCK PINK1 RAC1 MED25 ALDH3A2 GRAMD1A STXBP1 BRPF3 PER1 FHL3 WASF2 MIEN1 CREBBP DNAJB6 CMTR1 DCAF1 NSMF MAN2A1 PTPRJ EIF2AK3 ASPNAT COPB1 HK2 SPATC1L DPH1 ZBTB7B SH3BP5 CDK11B PAWR TNFRSF1B DLGAP4 SLC2A1 ZFAND5 SCD RNF126 VAMP2 PIKFYVE PDXDC1 AHCYL1 OXSR1 ZNF12 IER5L LMTK2 HYOU1 PTGES ARGLU1 NPEPPS FAM120A SLC4A2 ARHGEF3 EPHB4 KMT2B JPT1 MUC1 GRAMD1B BMP2K TCF7L1 MVP CREB3L3 ACSL3 REST GNB1 ZZEF1 PTPN18 SEPTIN6 BEGAIN SLC25A6 SIK1 ZCCHC7 PPP1R37 ATF7IP CDC25B CLDN4 AREG RHBDD2 HIP1 MANEAL NPAS1 NBPF1 TEF ABI2 HSBP1L1 COX11 TLE1 RNF19B NOP53 CCN1 C8orf58 HDAC5 COPRS RNF220 ATF3 KCTD2 MAP3K1 NR1D1 WASHC2C SPG21 PLEKHJ1 ZDHHC3 SERPINH1 ITGA6 DYNC1LI2 MPZL1 MDC1 CMC1 PBXIP1 SDC4 GIT1 HERPUD1 QSOX2 ERBB2 TAF10 REXO2 FBXO21 ALAS1 PLK3 GADD45A CTSD EIF1AD PPP2CA NUP210 ATP13A3 DUSP8 NFIX TPM1 CDT1 RTN4RL2 PACSIN3 SCAMP2 PCGF3 SNTA1 HABP4 COG1 ZYX TPR PPP1R15A CSNK1G2 ATG2A TSR1 TPP1 BBC3 DNAJB11 FSCN1 RUVBL2 KIFC3 SMG1 MAP4K5 GMEB2 USP7 THRA ADGRE5 H2BC18 CLASRP DTNB STK24 PYCR2 MTA2 DMTN FBXL3 TP53I11 VAT1 PPME1 USP19 FAM177A1 UBE2E2 LTBP3 SF3A1 SIK3 AUH SLC9A7 GSN GNL1 POLR2J UPP1 ZDHHC18 WIPI2 E2F6 PTMA RRP1 ALKBH5 MISP3 HLA-B CNOT8 CEBPG TMEM238

Column: Table_4.XLSX-total_OE_hypo-Unnamed_3
Caption: OE MIA PaCa-2 cells (Supplementary Figures 3A,B), followed by differential methylation and expression analyses (**Supplementary Tables 6**)  Click here for additional data file
Genes (1878): TBC1D10B CSNK1G1 CNNM3 PIGS TMEM214 KANK2 ZNF837 MAP4K2 RASL10A NADK NR1H3 CCDC6 PIMREG SLCO4A1 DMWD FNTB SEMA3C WDR91 CWF19L1 DNAJB9 PRKAG2 PCF11 BRCA1 CDK10 TBC1D5 TAF5 PIAS4 SLC29A2 MFSD12 FBXL8 SPIRE1 MDGA1 BCOR THUMPD1 AMH SEPHS2 TARBP2 FAM120B MCM8 TCFL5 LUZP1 GID8 ROCK1 DDX23 TAOK3 ATP6V0D1 ATRN MRPS25 B3GNT9 RGS12 SIK2 USP54 PGAP6 TOR2A ZNF276 KBTBD4 ZNF484 TRIO PNPLA6 ZIC2 TNFAIP1 TMEM126B ZER1 CRYBG3 SPECC1L KLHL21 CLTCL1 AKIP1 MTFP1 LRRC45 PIGQ ACIN1 L3MBTL2 ZMYM4 APH1A DYNC1LI2 ETV1 PXN DBT NCOA7 CEP85 NAA15 ALMS1 INPP1 CFAP410 ESPL1 SMIM19 TYW5 TRUB2 CDC7 B4GALT2 ZNF142 ZNF384 NBPF9 PARP4 KLHL22 TMEM51 SOX13 SECISBP2L KLK7 USP24 TCHP SRGAP2B RSPH3 STK38 DCTD STK36 USP40 G3BP1 TRIM25 RIPK1 NOL8 CHD8 EEF1AKMT2 ZDHHC14 ZNF444 FHIP2B NDC1 RPAP1 SLC5A6 ATP23 TULP4 SUV39H1 RANGRF PCK2 NAGPA ATP6AP1 PIGG SUN1 WDR81 MDC1 SLX4IP RFFL ZNF407 CELSR2 PALS1 PKM ABCC5 TMEM39A TBC1D16 MAEA TUT4 ERP44 JARID2 MNMIP1 HINFP RILPL1 NUP188 ZC3H7B DPH2 EPC1 VPS18 LIFR ZSCAN25 ARHGAP35 MED10 RAVER2 SPATA33 ENTPD6 TMEM129 IGF2BP3 SLC25A35 PAPOLA CCDC57 RAB3GAP1 MCM3 CNTLN BTN3A1 METAP2 ELL MAP7 HSPA12A SIK3 AP3D1 KDM3A DESI1 GPHN XRRA1 TMEM9B UBXN2A ZNF775 PPFIA1 TMEM231 WFS1 CEP78 WDR3 ZHX3 SNX33 KICS2 ZNF655 MCM3AP BRD8 AKAP13 OGFOD3 SUV39H2 MED13L SEC61A1 XPNPEP3 SYNRG BCAN NBEAL1 DCLRE1C ZNF511 ZYG11B ACACA EXTL3 TTL PGM1 CD37 NSD3 OSBPL2 FERMT1 EPB41 BLOC1S4 TGFB2 NFRKB TSC22D1 OGDH SAMD4A CYP2U1 PIP5K1C TRAPPC10 INTS7 TECPR2 TLCD1 PPWD1 BRPF3 NSUN4 INPP5E AP5M1 PSAT1 NHLRC2 AGPAT5 LARP4B RBM22 TBC1D12 RCC2 PSD4 AMBRA1 AP1M1 ZBTB39 MAP3K7 GPATCH2L CTSH SRA1 PTPMT1 COX10 AGPAT2 RFC2 TDP1 ENDOD1 KIF1B VPS41 MBTPS1 ANKS6 UQCR10 CLSTN3 DMTF1 CDC42SE2 TTC28 CNPPD1 PHF12 DCUN1D2 MRPL40 BRWD3 CCDC93 FBXO28 MTR RPL28 MAP3K1 RCOR3 PPP4R3B CLASRP SLC23A2 SS18L1 HPS6 FASTKD2 HELZ2 UBE2F MZF1 LYRM2 UBN2 EMC4 INTS15 RAB24 TCF7 FAU ACTR5 MAN1B1 DNAJC10 MANEAL PHKG1 TPCN1 HMGXB3 PTK2 WDR47 PYM1 ZNF862 CHMP3 SLC2A12 RNMT ADGRA3 SMARCAL1 TPRA1 HAUS3 POFUT1 CTNND1 MOCS3 CHID1 ZBTB11 MED25 MCM10 ALG3 GTF2H5 ADARB1 ZNF700 ADD1 HCFC1 RBM43 CASKIN1 PIK3R1 CNTROB TAF1C PHF8 IP6K2 POMT2 MFAP3 ANKRD36 SAR1A DGAT1 MIOS TRAPPC13 DRC4 DNM2 CAMKK1 ABTB1 WDR59 PARP9 SLC22A4 ZDHHC7 TOR1AIP2 WDFY3 NR2F2 ZNF786 LIG3 HJURP PHF19 PHKA1 MBTPS2 KLHL20 CD320 NAGA NDST1 MAGED1 ITPR2 UBAC1 SMIM12 SLC38A10 KIAA1958 MRPL18 CEP192 CAND1 PANO1 SLC25A28 NBEA SLC16A5 MNX1 PRRC2C BSDC1 SLCO1B3 SLC25A29 DCAF8 PXDC1 NKAPD1 TARS2 TMED10 RAB27B IL17RB PRR14L RNF44 SP2 BLMH ORC1 CCDC190 TSC1 DDR1 ST6GAL1 API5 SLC19A1 MAN2B2 OAZ2 IRS2 ZDHHC8 CMTM1 SLC6A9 ENTPD4 GPRC5A CHLSN TSPAN9 CERS5 HDAC7 LRBA SAP30BP MFHAS1 KCTD2 CDK2 MAP3K14 ALS2 MOB2 VCL ALDH3A2 METAP1D MON2 ENSA USP34 MFAP3L RCN1 TMUB2 TULP3 OAF ZNF426 MYO9A DNAJB12 TXNDC11 FAM111A ARIH2 CLP1 GNE SLC9A1 RBAK HOXB4 EPHX4 MYH10 KDM4B MFN2 KIF16B CEP295 OGT POLE SNAP47 SLC7A6 ZFHX2 ABCB8 RETREG2 P2RX5 ACOX3 TAP2 APOLD1 RBM17 PSRC1 TMEM181 PRPF40A NSUN2 SDC1 PARD3 ZMYND19 TMEM44 OLFM2 RPP14 DDX39A THUMPD3 MYRF PILRB PPIL2 GNPTAB PARD6G CYLD APBA3 CHKA FBXL4 SLX4 FAM32A ZNF33A ABCA7 MGAT5 ATXN2L NOM1 PDE7A DAPK1 DMXL1 RASAL2 TSLIG1 OPHN1 FAM89A PYCR3 PEX10 SLC25A37 SLC26A2 RBM48 SACK1H NBPF15 DCAF10 RAB36 SLC7A1 GAN ATG9A TTF1 ANKRD36B ANKFY1 PROB1 LMF1 DOP1A CYP2R1 TYSND1 SENP2 PANK1 MCM5 LEPROTL1 DHODH MSTO1 ZNF140 UBE2R2 GFOD2 ACSF3 FAM168A TASOR2 ZMIZ2 ZNF852 B4GALT7 PPP1R12B AFDN TRIM21 FBH1 GTF2E1 FAM193B ACER3 NR1D2 NCBP3 SLC2A6 TATDN2 C1GALT1 TGFBRAP1 TFB1M DAP3 TRMT44 SPRN ZMYM1 DTX2 ADCY3 PNO1 LTN1 HROB NPC1 HMG20A WDR27 TAF8 PPP1R35 PWWP2A TUBG1 DNAJC8 AGRN TMPO DUS1L TMEM161A USP4 SETD2 CLASP1 ZNRF2 QSOX2 CNOT2 FN3KRP C1orf216 PLCXD1 TMEM120B ING5 UTRN CDYL DDX19B SETD5 FAAP100 RAB40C MRPL57 RABEP1 LRP8 GOLGA3 CCNL2 ARSD LRRC59 RASSF7 TNRC6B HTRA1 TRRAP SIM2 SMAD4 PIAS1 ZNF548 LCAT FAAP20 TACC3 VPS13D PRKACA TTI1 NUP153 KLHL24 ZNF718 CABYR SLC41A1 GLT8D1 STX16 EPB41L1 DMAC2L TBC1D22B MARCHF2 PDCD2 MYCBP2 IGF1R C11orf71 NKIRAS1 NSD2 RPS6KC1 APOBEC3F DUSP3 IRGQ EXOC7 GLYR1 TRAPPC12 EME2 SLC25A46 VPS39 HDAC8 HECTD1 KLF11 ARL2BP BTBD10 SLC35A1 SPATA13 SLC25A44 BCCIP PRUNE1 ATG2A EID2 SFMBT1 VPS53 MBOAT2 ULBP2 TRAF1 HMGB2 OARD1 ASCC3 TANGO6 FOSL2 ZKSCAN8 PRDM16 ZMYM6 ZBTB25 IVD TMEM87B CACNG6 SEC24C TESMIN RABGGTB RELA ZFYVE19 ELMO2 ACP2 FANCA XPO6 ENTR1 MSL1 VIRMA LIN7B ARHGEF7 NUP42 AP2A2 R3HCC1 ERBB2 STK38L NSDHL METTL9 POU2F1 DARS2 TRMT61B REV1 ZNF621 RNF24 FHIP1B HIVEP2 GPS1 SRBD1 BDH1 TNRC6A MRPL27 ANAPC2 BLTP3B LIN52 FAM234A TRIM33 HIVEP1 ACTMAP DUSP16 SERPINH1 LONP2 PGD RGP1 SCNM1 COG8 PAN3 RSBN1 ZSCAN31 ADAR BIN3 CUL3 FANCB USF1 TOGARAM1 KLF12 ASH2L GTF3C2 TMED9 HSD11B1L MYSM1 BRI3BP GATA4 KIAA0753 TCF19 APBA2 DOP1B KIAA0232 SMURF2 ISL2 BCLAF3 RANBP2 EDF1 AKAP9 FOXJ3 IRF5 FLYWCH2 TBPL1 HELB PSEN2 SLC35H1 GSK3B SUSD6 DPH1 PCMTD1 PTPRA SUMF2 YPEL5 GNL3L LUC7L3 VKORC1 NCOR1 SUMO1 BRF2 COL5A2 GEMIN7 MAP3K2 SIPA1L1 C1orf159 SPAG7 DCBLD1 ANKRD36C ADCY7 FAM168B STK4 CCDC66 CCDC117 NCLN CERS2 DHX36 ALG12 FAM193A LNPEP RBM41 LRP6 WDR75 SHH PIF1 CDK5RAP2 DENND5B RIC8A DNAJA2 C1orf174 ARRB2 NELFCD KIF2C NUDT3 COBL EXOSC2 PCNX3 OSMR GLB1 MEA1 TSNARE1 YJU2B CTF1 TRIM32 LPP UBE3B ZNF25 LRIG2 DEAF1 ZNF573 FAT1 SLC12A9 WDR25 PRKCA YY1 GTF3C5 EIF4G3 KDM2A CD44 THOC2 MLX PKP4 TEFM RFWD3 SCAP CACHD1 GOLM1 MSMO1 CCDC15 TOMM70 ZFC3H1 MMP14 TMTC2 IL17RA TMEM50A BTNL9 ATP1B1 CLCC1 EXTL2 CELSR1 ARSA SBK1 HMGCS1 CIAO1 TMED1 TRIM5 GTF2A1 COQ9 TSEN54 UQCC1 WDR7 RC3H2 SLC44A2 WRAP73 ARMC6 CUL9 SPG7 PGGHG NF1 KHSRP DMXL2 FBXL20 TANC2 ABCB9 EGFR TYK2 PIGZ LSM7 WDR24 RRP7A KIAA0930 CDC42SE1 NHSL3 SASH1 TRIM44 DAZAP2 METTL2B KLHDC10 ECHDC2 ERBIN PTPRG USP21 INO80D PLEKHG2 ZNF496 FBXL17 GET4 E2F1 PUS3 GPX8 WDR33 ATXN7L3 CAPN7 SCYL2 SLC25A43 PLXNA1 RCCD1 AKAP1 VPS4A WDR6 ICE1 TRAPPC8 GLS LATS1 DHX29 TASOR FAM50A ARMC7 STAM BIRC2 ZNF224 ZNF638 TMEM107 APLP2 EEF1A1 ZZZ3 TTLL4 NPLOC4 MYPOP GAK PCYT2 XRCC2 ANKLE2 CEP350 ZNF331 TMEM116 CAMLG SLC35E1 SLC66A2 MYPN ABCA2 KCNC4 CPEB2 VEGFA IQCE CUL7 DPM2 PGAP1 SSBP3 PEX1 CDC42BPA NTNG2 IGF2R DICER1 ZMYM3 NDEL1 AHCY SPC24 ERCC6L2 FZR1 RFT1 DNMT3A MID2 UGGT1 TBP HCN3 NFIX LRRC37B CPSF6 NIT1 CUEDC1 DDX19A ALG2 MRFAP1L1 CDK17 TOM1L2 SYNJ2 SUGP2 PPARA NUP210 LTB4R NPAS2 EXOC2 ARID1A AFMID PSKH1 ZFP41 BANP ZNF37A UBR2 KIAA1191 MBD1 SPRED1 ZNF710 DHRS3 KMT2C GATD1 HECTD4 TPGS1 ZNF449 AP3S2 SERINC5 ZNF780B ARHGEF18 TPGS2 VTI1A SLC25A30 GMPR2 FOXD2 FYRD1 DEF8 ASH1L TOP3A CASP9 INHBE ABCC10 SKA3 MDN1 SLC25A17 ZMYM2 USP20 MLLT6 MVB12B SNX18 ZSCAN9 GPR135 MAML1 CDCA5 SNAPIN TACC1 KMT2D HDHD5 NRDC BOP1 SNX30 SLC39A9 GALNS KIAA0319L GLRX5 WRN COX14 MINDY2 MAPK8IP3 ZNF772 RPF2 NEK9 LMF2 AQR GAS2L1 CLPTM1L C2orf68 PI4KB ZSCAN30 RNF169 POLH RBM12B EP400 ANO1 IFIT5 AFAP1L1 TPST1 ADGRG6 USP15 FBXO38 PSME3 TET1 RPL7L1 SPG11 CS HDDC3 TELO2 LARP1 ZNF841 NOTCH2 HLCS TIFA HARBI1 UBE2Z CBFA2T2 UTP15 BTBD3 ERCC8 BRF1 OGFOD1 MARVELD2 CCDC12 TMEM267 FTO IFT54 SNUPN ATP7A PBX2 UBE3A NCOA3 PLEKHG5 SP3 ADAMTSL1 CYTH3 HTRA2 KMT2A MICAL3 GFM1 DDX17 TACC2 GATC RANBP3 DTD2 TBC1D13 MRPS11 ZNF800 C5orf22 PPP2R2D BLCAP RESF1 RILPL2 SEPTIN11 DBNL ATG4B COL6A3 GPR107 CAPN1 WNK1 AURKB ZNF821 AP2A1 WTAP ZNF652 REV3L POLL ZBTB47 MCOLN2 CZIB SGSM2 DENND11 CDC25A MUC1 TCAF1 STAT6 RAB18 PRAME TEAD1 DHRS11 C6orf89 PSMD11 AKT3 PACS2 KIAA1671 SCFD2 TP53BP1 ARHGEF17 CCNL1 CUL4A SLC35A5 ZNF83 VEGFB PHC3 GPR137 BRSK2 MIS12 MPP2 ADAT1 CMTM4 CST3 ITPKA VANGL1 ZNF417 PSMG3 PPP1R8 FURIN PELO ZNF346 KATNBL1 CHDH FAAP24 SPCS2 SPA17 HEATR4 KLF15 FAM120C NUP88 ITGA6 PLXNA3 NQO2 ARHGEF11 TIRAP SLC12A4 ATXN1L ZNF26 ITPK1 BROX PAX6 MAP6D1 JRK SLC29A1 CDCA3 TPRG1 KCNAB2 KMT2E EPHB2 FDFT1 STX3 CHTF8 DDR2 LIN54 TBCCD1 AGK SRCAP DOK4 AHSA1 ZBTB4 RSPRY1 LMAN2L YARS2 HMGCR COPS7B ATG4A C10orf88 PIP4K2B PPT1 BCL2L13 MTMR3 NPTXR FEM1B CPSF7 DOLPP1 CTTN KIZ SHLD3 CCP110 FNBP1L SH3BP2 PPP4R3A KPNA6 BFAR PMPCA DYNLL1 USP45 SPINT2 AHI1 ERAL1 VCP IREB2 POLR1A GRPEL2 UBE4A RICTOR TTLL3 ZKSCAN3 CPT2 ISCA1 RCE1 EEF1D GTPBP4 TIMCC GCNT2 ATRX CCDC134 CD274 MANEA NCOA5 ALKBH2 AKTIP AFF1 SNX19 SLC20A2 ABCF1 ANGEL1 PLD3 TCERG1 HYCC2 FARS2 TSR3 SRRD PIP5K1A KIF26A PCNT GARRE1 SHROOM1 CCM2 ZDHHC18 CHD7 PPP1R9A WAC CBY1 PRXL2B STARD7 ZNF17 CRAMP1 SRGAP2 FAM204A ERICH1 MIEF1 KLHDC2 ZNF207 TBC1D14 ELOA COMMD4 PTGR3 KLHL23 SIRT7 DIS3L2 MBLAC2 ABTB2 PHACTR2 SGTA UBE2G2 ABT1 DYNC1H1 FMNL2 RDH13 ANKRD39 STK25 LRCH3 CSPP1 TSPAN4 PIKFYVE DEPDC1B FZD6 CHPF2 KCTD15 AVL9 C18orf54 EEPD1 FAHD1 PHLDB1 PPP2R3B WDR5 ALDH16A1 NFATC3 ZFP90 DTX3 ZNF200 ZXDC YDJC KNTC1 HIF1AN ZCCHC2 SON ARK2N EGLN1 ARFGEF3 CREM HFE EXOSC4 INIP DOCK5 PPP1R13B MLLT10 ZBED6 SETD6 TIAL1 CREB1 TIMM8A FANCC CHTF18 SSU72 CEP164 PTPN11 EME1 GLCE BLTP1 ZWINT USP36 HGH1 PGBD1 OS9 ARL13B NAGLU PITPNM2 CEP104 CLIP1 FMNL3 GHDC AKNA BIRC3 CSNK2A2 TM7SF2 BORCS5 OXR1 TRIM56 PTPRJ LZTR1 EMSY MIEF2 TAF4 MACF1 PEX6 ARHGEF3 MAGOHB LRRFIP1 TAF11 INTS11 STRIP1 STARD10 OFD1 SAFB2 GPAT4 ST3GAL3 EHMT1 PUSL1 RHBDD1 CPSF2 TMED8 MSRB3 TLCD2 BMI1 LRP12 TMEM121 SLC35E2B STEAP3 RNF213 NUP214 ATL2 IKBKB NAA25 AGO3 ERC1 TOP6BL PCID2 BRCA2 SYDE1 KIF4A FBXW7 URB1 ITGA3 UNC50 EMP3 HERPUD2 ZKSCAN1 MON1A SMURF1 COMT SCO1 TSTD2 CTDP1 PLBD2 PIGBOS1 CPAP KAT2A TXNDC15 AGO4 LMLN RHBDF2 DLST KDM7A LCOR FLCN MBD3 PGP CASC3 UBA6 SDHAF2 POMGNT1 PMM2 POLDIP2 GSTK1 ZNF239 PRKCZ ARFIP2 TMEM175 MAGI3 CRACD PINK1 PIK3CA SMAD3 MED28 SOS2 ANKRD26 MBNL1 WIPI2 BICD1 SGSH NDE1 SHPK LYST MED31 MMS22L AGPAT3 MBOAT7 GOLGA7 DDX11 RPP25 BCL2L2 TSPAN17 MARK2 PRR5 ZCCHC14 STS DCAF15 PHACTR4 RITA1 ZNF793 DELE1 CDC25C PTPDC1 UIMC1 ZBTB33 POLI MINDY1 ADAT3 TBC1D25 SDHAF3 TYW3 CLCF1 CFLAR DHX38 TRIM62 DHTKD1 TMEM222 SH3GLB1 TNS3 NAXD TM9SF3 ELK4 MLXIP GIT2 PABIR1 BTBD2 RGS19 SLC12A6 ZNF133 INPPL1 AIFM2 ABHD2 HGSNAT GCDH CCAR2 PSMF1 RNF215 NEO1 EXT2 PRKD3 PKD1 DCLRE1A HELZ ZC3H7A CACNB3 COA7 SUPT7L SLC9A7 CYP1B1 PIK3C2A TMEM245 KAT14 ZFYVE9 PDCD11 SPPL2B TRABD2A TENT2 MCAT FKBP9 MLYCD CLBA1 EHBP1 TRIM69 TMTC3 SH3TC2 BPTF MLKL RXRA NCOA6 GPSM2 N4BP2L2 PIGF NMNAT1 ABCD4 MLEC CALCOCO1 LIMD1 CASP8 ELP5 RAB17 SLC41A2 ZDHHC16 DEDD KCTD1 ZNF623 CFAP97 NADK2 NENF SNRNP35 STARD3 POP5 MPHOSPH9 PSD3 BRD7 MTCL1 ARHGEF4 PARVB CEP57L1 RGL3 LIG1 WDR4 CAAP1 RIC1 RBFOX2 ICE2 ARHGAP21 NUP85 TM7SF3 ETAA1 PTPN12 OGA PSMD9 SLC24A1 RASL10B PCYOX1L NCDN ZC3H11A LMO4 OSBP NEDD8 ARHGEF40 HAUS8 SEMA3B METTL3 SLC33A1 PIK3C2B GOT2 MMRN2 SIRAL2 CRAT TFIP11 MORC2 GALNT10 KRT80 FBXO21 SETDB1 CSRP1 DST DENND4C R3HDM1 ARMC5 TBC1D1 OXA1L CHD9 UROD TAF12 DHX34 HNRNPA3 WWC3 ZNF395 SYNJ2BP FASTKD1 CEP68 SLC35B3 DNAJB6 PLOD1 RER1 CHD6 SRFBP1 CCDC14 DNAJC22 NACC1 ITPR3 SLMAP FNDC3B SMYD5 CCDC92 RSPO4 CLEC16A MAN2C1 UQCC2 QSER1 ZNF692 PPP2R5D ACTR1A TIPE1 FOXRED2 GGA3 NAV1 CDKL1 ATXN7 KIF18A ZNF138 FANCM AJUBA FBXL16 TRIP12 DOT1L LIG4 FANCI CD82 NIPA2 NFS1 RANBP10 TENT4A BLTP2 SH3D19 NSD1 GBA2 METTL25B METTL15 DNASE1L1 CDK5R1 KANSL1 CTPS1 GCN1 WWC2 DAG1 SYNE2 TMEM201 PNP SMAD1 PPP5C ZDHHC5 CFAP157 TTC23 GPATCH2 CHTOP LDLRAP1 TRAPPC9 RETSAT RPUSD4 ZMAT1 BRD3OS HUWE1 NAGK PCNX4 TMEM39B CERCAM CDCA8 STIL SEC16A LRRC41 PNKD TP63 PPP2R5C RBM47 MTMR10 PTDSS2 CAMK2G MDM4 ARV1 TEP1 RNF166 ALDH1A3 PXYLP1 RPRD1A NOL9 NCBP2 TANK PROSER3 RUSF1 UBN1 ZNF398 ERMAP FLAD1 CHD5 FBXW2 SPTBN2 MPRIP DNAJC5 COX6A1 SLC30A4 R3HDM2 ZBTB40 RNF31 SPIN2B ETV3 COQ4 ATP8B2 CCDC77 HSF4 ANK1 RELT SLC15A4 DRG1 FOXRED1 ZSCAN20 PRORP RSAD1 SHPRH CUTC STARD9 CCDC88A LPAR2 MYO18A BBX AGAP6 MOB3C H6PD C5orf24 HIP1 UBE4B SPEG GDPD5 JMJD1C POMZP3 STARD8 HPS3 PTPN18 KLHL25 GON4L SLC39A14 BIRC6 ADAMTSL5 ANTXR1 TIMM17A SEC22A RALGAPA2 MARCHF9 CREBBP NLRX1 SMYD4 AARS1 KCNK6 NCOA2 NXF1 SGMS2 DIAPH1 IGHMBP2 ABCB10 ARHGAP17 ZNF264 SEC23IP INSR TMEM52 ACAD9 AGAP3 ZNF584 ANKRD49 DNAJA1 ASB13 FBXL5 PTAR1 KDM4A SSBP4 PKN3 PHF7 GAPVD1 BRAT1 RBM33 RUBCN ARID4B PCGF3 CC2D1B AFF4 NBPF11 TBC1D24 LAMTOR5 TRIM38 HAUS5 TSPYL4 ARHGEF19 DNASE1 NFIB PRKX BLTP3A MRTFB TMEM184A KLHDC4 HSPA2 CABLES2 PCNX1 ARPC5L CYS1 ZFYVE26 MED13 CTDNEP1 PRCC RABEP2 PEAK1 CBFA2T3 SYNJ1 SGPL1 ZEB1 PSEN1 BOD1L1 DCAF1 ZNF808 SHLD2 DPH7 NF2 MARK3 CDC25B CNOT9 TRIM27 RNF135 PRKDC DIPK1B GLMP AKAP8 KCTD10 RBM6 MTO1 ZNF687 SCARB1 SRPK1 TAF5L KIAA1217 CSNK1D KANSL3 PIEZO1 SUCO TP53I3 FOXN3 MYORG EPN2 VPS26C AMD1 APOBEC3B VEZT GSPT1 NTHL1
